Gene lists read by software from the paper's tables and supplementary files (Rummagene). Names were converted to human gene symbols, whatever the organism studied; row order is not kept.

Genes (46): TNFRSF10B BID PIDD1 PMAIP1 APAF1 SFN BBC3 ATR IGF1 CASP9 SERPINE1 STEAP3 PPM1D IGFBP3 CASP3 FAS THBS1 MDM4 GORAB TSC2 GTSE1 CDK2 ZMAT3 TP73 ATM SIAH1 PTEN CDK1 COP1 CASP8 TP53 CD82 TP53AIP1 RCHY1 MDM2 CHEK1 BAX SHISA5 PERP CDKN1A SERPINB5 CYCS CDKN2A CHEK2 ADGRB1 DDB2
Column: 12859_2020_3444_MOESM1_ESM.docx-0-NetworkHub; 12859_2020_3444_MOESM1_ESM.docx-0-t_test; 12859_2020_3444_MOESM1_ESM.docx-0-shrinkage_cat; 12859_2020_3444_MOESM1_ESM.docx-0-shrinkage_t; 12859_2020_3444_MOESM1_ESM.docx-0-Endeavour; and 4 more
Caption: are indicated when the NetworkHub procedure is implemented. First, note that the top-ranking node IGF**1**  Additional file 1: Tables S1-S5. for detailed lists of rankings in each pathway under different methods

Genes (39): GRB10 IGF1 DEPTOR RPTOR AKT1S1 PRR5 RPS6 TNF RHEB TTI1 TELO2 DDIT4 PDPK1 GSK3B IKBKB RNF152 RICTOR MAPKAP1 IRS1 STK11 MTOR EIF4B CLIP1 EIF4EBP1 SLC38A9 GRB2 SGK1 SLC3A2 PTEN RHOA LPIN1 TBC1D7 SKP2 FLCN TNFRSF1A SLC7A5 MLST8 CHUK SESN2
Column: 12859_2020_3444_MOESM1_ESM.docx-1-NetworkHub; 12859_2020_3444_MOESM1_ESM.docx-1-t_test; 12859_2020_3444_MOESM1_ESM.docx-1-shrinkage_cat; 12859_2020_3444_MOESM1_ESM.docx-1-shrinkage_t; 12859_2020_3444_MOESM1_ESM.docx-1-Endeavour; and 4 more

Genes (18): CDKN1A FHL1 PTPN2 MCL1 GRB2 GFAP MTOR BCL2L1 AOX1 PTPN11 CISH MYC HRAS IRF9 PTPN6 BCL2 RAF1 PIM1
Column: 12859_2020_3444_MOESM1_ESM.docx-3-NetworkHub; 12859_2020_3444_MOESM1_ESM.docx-3-t_test; 12859_2020_3444_MOESM1_ESM.docx-3-shrinkage_cat; 12859_2020_3444_MOESM1_ESM.docx-3-shrinkage_t; 12859_2020_3444_MOESM1_ESM.docx-3-Endeavour; and 4 more

Genes (31): TELO2 FLCN CHUK DDIT4 EIF4B STK11 DEPTOR GRB2 TNFRSF1A MAPKAP1 GSK3B MLST8 PTEN MTOR CLIP1 EIF4EBP1 TTI1 RHEB TNF IKBKB SKP2 PRR5 GRB10 SLC7A5 PDPK1 SLC3A2 RHOA LPIN1 SGK1 RPS6 IRS1
Column: 12859_2020_3444_MOESM1_ESM.docx-4-NetworkHub; 12859_2020_3444_MOESM1_ESM.docx-4-t_test; 12859_2020_3444_MOESM1_ESM.docx-4-shrinkage_cat; 12859_2020_3444_MOESM1_ESM.docx-4-shrinkage_t; 12859_2020_3444_MOESM1_ESM.docx-4-Endeavour; and 4 more

Paper: PMC7069025
